Paper: PMC3920464
Source: Rummagene, which extracts columns of genes from supplementary tables. Genes are given as human symbols even where the study used another organism, and not in the table's order.

Column: tacg-7-015.pdf-3-Gene_located_at_or_near_loci
Genes (25): ABO ADAMTS7 APOB CXCL12 EDNRA FLT1 GUCY1A1 HDAC9 HHIPL1 IL6R JCAD LDLR LPL MRAS PDGFD PHACTR1 PLG PLPP3 SH2B3 SMG6 SORT1 TCF21 TRIB1 WDR12 ZC3HC1

Column: tacg-7-015.pdf-5-Loci
Genes (43): ADAMTS9 BCL11A CADM2 CPEB4 DNAJC27 ETV5 FAIM2 FANCL FTO G6PC2 GCKR GNPDA2 GPRC5B GRB14 HOXC13 IRS1 KCTD15 LINGO2 LRP1B LY86 MAP2K5 MC4R MTCH2 MTIF3 NEGR1 NFE2L3 NRXN3 NUDT3 PRKD1 PROX1 PTBP2 QPCTL RPL27A RSPO3 SEC16B SH2B1 SLC39A8 TFAP2B TMEM160 TMEM18 TNNI3K VEGFA ZNF608
